Gene lists read by software from the paper's tables and supplementary files (Rummagene). Names were converted to human gene symbols, whatever the organism studied; row order is not kept.

Genes (14): ARSA, ASPA, BTD, CLN6, CPT1A, EIF2B5, GNPTAB, HEXA, LRPPRC, MT-ND6, PEX1, POLR3A, PRUNE1, TREX1
Column: NXG-2025-200088.nxml-Table-Gene

Paper: PMC12552058
